Paper: PMC4351794
Source: Rummagene, which extracts columns of genes from supplementary tables. Genes are given as human symbols even where the study used another organism, and not in the table's order.

Column: v1.xml-Table_3-Gene
Genes (6): CCNB2 CCND1 CDKN2A FGFR4 HMGA2 PTTG1
